Paper: PMC4289115 (part 16 of 16)
Source: Rummagene, which extracts columns of genes from supplementary tables. Genes are given as human symbols even where the study used another organism, and not in the table's order.

Column: NIHMS636733-supplement-1.xlsx-Supplementary_Table_7-Unnamed_917
Caption: We searched publically available databases, published reports, and our unpublished sequencing data (**Supplementary Table 1**)
Genes (7): ATP5MK NUDT1 PIGC PRKD3 SMAD7 TMEM68 ZEB2

Column: NIHMS636733-supplement-1.xlsx-Supplementary_Table_7-Unnamed_918
Caption: We searched publically available databases, published reports, and our unpublished sequencing data (**Supplementary Table 1**)
Genes (7): NUDT21 PIK3CD PRKDC SMARCAD1 TMEM70 USP20 ZER1

Column: NIHMS636733-supplement-1.xlsx-Supplementary_Table_7-Unnamed_919
Caption: We searched publically available databases, published reports, and our unpublished sequencing data (**Supplementary Table 1**)
Genes (7): NUFIP1 PIK3CG PRKRA SMC1A TMEM97 USP22 ZMYM2

Column: NIHMS636733-supplement-1.xlsx-Supplementary_Table_7-Unnamed_920
Caption: We searched publically available databases, published reports, and our unpublished sequencing data (**Supplementary Table 1**)
Genes (7): NUP133 PIM2 SMN1 THAP12 TMF1 USP5 ZMYM5

Column: NIHMS636733-supplement-1.xlsx-Supplementary_Table_7-Unnamed_921
Caption: We searched publically available databases, published reports, and our unpublished sequencing data (**Supplementary Table 1**)
Genes (7): NUP153 PITPNA PRMT1 SNAPC1 TNFSF13B USP9Y ZNF133

Column: NIHMS636733-supplement-1.xlsx-Supplementary_Table_7-Unnamed_922
Caption: We searched publically available databases, published reports, and our unpublished sequencing data (**Supplementary Table 1**)
Genes (7): NUP155 PITPNB PRMT5 SNAPC3 TNPO2 VCL ZNF174

Column: NIHMS636733-supplement-1.xlsx-Supplementary_Table_7-Unnamed_923
Caption: We searched publically available databases, published reports, and our unpublished sequencing data (**Supplementary Table 1**)
Genes (6): NUP160 PKD2 PRPF19 TOMM22 VHL ZNF18

Column: NIHMS636733-supplement-1.xlsx-Supplementary_Table_7-Unnamed_924
Caption: We searched publically available databases, published reports, and our unpublished sequencing data (**Supplementary Table 1**)
Genes (7): NUP188 PKN1 PRPS1 SNRNP40 TOMM40 VIL1 ZNF211

Column: NIHMS636733-supplement-1.xlsx-Supplementary_Table_7-Unnamed_925
Caption: We searched publically available databases, published reports, and our unpublished sequencing data (**Supplementary Table 1**)
Genes (7): NUP205 PLAGL2 PRPSAP2 SNRPA TOMM5 VPS8 ZNF222

Column: NIHMS636733-supplement-1.xlsx-Supplementary_Table_7-Unnamed_926
Caption: We searched publically available databases, published reports, and our unpublished sequencing data (**Supplementary Table 1**)
Genes (7): NUP210 PLCB4 PRR13 SNRPB TOP1MT VRK1 ZNF224

Column: NIHMS636733-supplement-1.xlsx-Supplementary_Table_7-Unnamed_927
Caption: We searched publically available databases, published reports, and our unpublished sequencing data (**Supplementary Table 1**)
Genes (7): NUP214 PLCG1 PSIP1 SNRPB2 TPM3 VTN ZNF230

Column: NIHMS636733-supplement-1.xlsx-Supplementary_Table_7-Unnamed_928
Caption: We searched publically available databases, published reports, and our unpublished sequencing data (**Supplementary Table 1**)
Genes (6): NUP50 PLCG2 PSMA1 SNRPD3 TPP2 VWA1

Column: NIHMS636733-supplement-1.xlsx-Supplementary_Table_7-Unnamed_929
Caption: We searched publically available databases, published reports, and our unpublished sequencing data (**Supplementary Table 1**)
Genes (7): NUP62 PLCL2 PSMA2 SNX3 TPR WARS1 ZNF274

Column: NIHMS636733-supplement-1.xlsx-Supplementary_Table_7-Unnamed_930
Caption: We searched publically available databases, published reports, and our unpublished sequencing data (**Supplementary Table 1**)
Genes (7): NUP88 PLEK PSMA3 SNX5 TRAFD1 WDR18 ZNF277

Column: NIHMS636733-supplement-1.xlsx-Supplementary_Table_7-Unnamed_931
Caption: We searched publically available databases, published reports, and our unpublished sequencing data (**Supplementary Table 1**)
Genes (7): NUP93 PLIN3 PSMA4 SOD1 TRAP1 WDR45 ZNF311

Column: NIHMS636733-supplement-1.xlsx-Supplementary_Table_7-Unnamed_932
Caption: We searched publically available databases, published reports, and our unpublished sequencing data (**Supplementary Table 1**)
Genes (7): NOAZFP NUP42 PLK4 PSMA7 SOS1 TRAPPC2L WDR82

Column: NIHMS636733-supplement-1.xlsx-Supplementary_Table_7-Unnamed_933
Caption: We searched publically available databases, published reports, and our unpublished sequencing data (**Supplementary Table 1**)
Genes (6): DPH7 PLXDC1 PSMB1 SOX12 TRIAP1 ZNF33B

Column: NIHMS636733-supplement-1.xlsx-Supplementary_Table_7-Unnamed_934
Caption: We searched publically available databases, published reports, and our unpublished sequencing data (**Supplementary Table 1**)
Genes (6): NUTF2 PSMB2 SP4 TRIB1 WDR89 ZNF397

Column: NIHMS636733-supplement-1.xlsx-Supplementary_Table_7-Unnamed_935
Caption: We searched publically available databases, published reports, and our unpublished sequencing data (**Supplementary Table 1**)
Genes (6): NXPH2 PSMB5 SPAG5 TRIM14 WIPF1 ZNF436

Column: NIHMS636733-supplement-1.xlsx-Supplementary_Table_7-Unnamed_936
Caption: We searched publically available databases, published reports, and our unpublished sequencing data (**Supplementary Table 1**)
Genes (7): NXT2 PNMT PSMC1 SPAG6 TRIP13 WNT5B ZNF438

Column: NIHMS636733-supplement-1.xlsx-Supplementary_Table_7-Unnamed_937
Caption: We searched publically available databases, published reports, and our unpublished sequencing data (**Supplementary Table 1**)
Genes (7): OAS2 PNN PSMC3 SPAM1 TRMT5 WWC1 ZNF451

Column: NIHMS636733-supplement-1.xlsx-Supplementary_Table_7-Unnamed_938
Caption: We searched publically available databases, published reports, and our unpublished sequencing data (**Supplementary Table 1**)
Genes (7): ODC1 PNO1 PSMC6 SPAST TRMU XPA ZNF518A

Column: NIHMS636733-supplement-1.xlsx-Supplementary_Table_7-Unnamed_939
Caption: We searched publically available databases, published reports, and our unpublished sequencing data (**Supplementary Table 1**)
Genes (7): OGG1 POLA1 PSMD1 SPIB TRNP1 XPO7 ZNF566

Column: NIHMS636733-supplement-1.xlsx-Supplementary_Table_7-Unnamed_940
Caption: We searched publically available databases, published reports, and our unpublished sequencing data (**Supplementary Table 1**)
Genes (7): OIP5 POLD4 PSMD10 SPTLC2 TSR1 XRCC1 ZNF569

Column: NIHMS636733-supplement-1.xlsx-Supplementary_Table_7-Unnamed_941
Caption: We searched publically available databases, published reports, and our unpublished sequencing data (**Supplementary Table 1**)
Genes (7): IFT56 OPRL1 POLE PSMD12 SQSTM1 XRCC5 ZNF621

Column: NIHMS636733-supplement-1.xlsx-Supplementary_Table_7-Unnamed_942
Caption: We searched publically available databases, published reports, and our unpublished sequencing data (**Supplementary Table 1**)
Genes (7): OR2F1 POLE3 PSMD2 SRD5A1 TTC5 YES1 ZNF623

Column: NIHMS636733-supplement-1.xlsx-Supplementary_Table_7-Unnamed_943
Caption: We searched publically available databases, published reports, and our unpublished sequencing data (**Supplementary Table 1**)
Genes (7): ORAI2 POLG PSMD3 SREBF2 TTLL12 YWHAE ZNF641

Column: NIHMS636733-supplement-1.xlsx-Supplementary_Table_7-Unnamed_944
Caption: We searched publically available databases, published reports, and our unpublished sequencing data (**Supplementary Table 1**)
Genes (7): ORC1 POLR2B PSMD7 SRI TUBA3D YWHAQ ZNF652

Column: NIHMS636733-supplement-1.xlsx-Supplementary_Table_7-Unnamed_945
Caption: We searched publically available databases, published reports, and our unpublished sequencing data (**Supplementary Table 1**)
Genes (7): KRABD4 ORC2 POLR3C PSMD8 SRM TUBB3 YY1AP1

Column: NIHMS636733-supplement-1.xlsx-Supplementary_Table_7-Unnamed_946
Caption: We searched publically available databases, published reports, and our unpublished sequencing data (**Supplementary Table 1**)
Genes (7): ORC3 POLR1F POLR3D PSMF1 SRP54 ZBTB25 ZNF691

Column: NIHMS636733-supplement-1.xlsx-Supplementary_Table_7-Unnamed_947
Caption: We searched publically available databases, published reports, and our unpublished sequencing data (**Supplementary Table 1**)
Genes (7): ORC5 POLR3F PSMG1 SRP68 TXLNG ZBTB46 ZNF696

Column: NIHMS636733-supplement-1.xlsx-Supplementary_Table_7-Unnamed_948
Caption: We searched publically available databases, published reports, and our unpublished sequencing data (**Supplementary Table 1**)
Genes (7): OSBPL3 POLR3G PSMG2 SRPRA TSLIG1 TXNDC17 ZNF789

Column: NIHMS636733-supplement-1.xlsx-Supplementary_Table_7-Unnamed_949
Caption: We searched publically available databases, published reports, and our unpublished sequencing data (**Supplementary Table 1**)
Genes (7): OXA1L POM121 PSTPIP2 SRRM2 TXNL4A ZFP91 ZNF862

Column: NIHMS636733-supplement-1.xlsx-Supplementary_Table_7-Unnamed_950
Caption: We searched publically available databases, published reports, and our unpublished sequencing data (**Supplementary Table 1**)
Genes (6): OXSR1 POP4 PTBP1 SRSF1 UAP1 ZNF320

Column: NIHMS636733-supplement-1.xlsx-Supplementary_Table_7-Unnamed_951
Caption: We searched publically available databases, published reports, and our unpublished sequencing data (**Supplementary Table 1**)
Genes (6): P2RX3 POP5 PTGES3 SRSF11 UBA2 ZNF43

Column: NIHMS636733-supplement-1.xlsx-Supplementary_Table_7-Unnamed_952
Caption: We searched publically available databases, published reports, and our unpublished sequencing data (**Supplementary Table 1**)
Genes (7): P2RY10 POT1 PTGS1 SRSF2 UBAP2L ZNF496 ZSCAN16

Column: NIHMS636733-supplement-1.xlsx-Supplementary_Table_7-Unnamed_953
Caption: We searched publically available databases, published reports, and our unpublished sequencing data (**Supplementary Table 1**)
Genes (7): P2RY11 POU1F1 PTOV1 SRSF5 UBASH3B ZNF518A ZSCAN29

Column: NIHMS636733-supplement-1.xlsx-Supplementary_Table_7-Unnamed_954
Caption: We searched publically available databases, published reports, and our unpublished sequencing data (**Supplementary Table 1**)
Genes (7): P4HA1 POU2AF1 PTP4A2 SRSF7 UBE2E2 ZNF592 ZSWIM6

Column: NIHMS636733-supplement-1.xlsx-Supplementary_Table_7-Unnamed_955
Caption: We searched publically available databases, published reports, and our unpublished sequencing data (**Supplementary Table 1**)
Genes (6): HACD1 PA2G4 POU2F2 SSB UBE2NL ZNF692

Column: NIHMS636733-supplement-1.xlsx-Supplementary_Table_7-Unnamed_956
Caption: We searched publically available databases, published reports, and our unpublished sequencing data (**Supplementary Table 1**)
Genes (6): PABPC1 POU4F1 PTPN12 ST6GALNAC4 UBIAD1 ZNF75D

Column: NIHMS636733-supplement-1.xlsx-Supplementary_Table_7-Unnamed_957
Caption: We searched publically available databases, published reports, and our unpublished sequencing data (**Supplementary Table 1**)
Genes (6): PABPC4 POU6F1 PTPN13 STAT6 UBL5 ZNF79

Column: NIHMS636733-supplement-1.xlsx-Supplementary_Table_7-Unnamed_958
Caption: We searched publically available databases, published reports, and our unpublished sequencing data (**Supplementary Table 1**)
Genes (6): PABPN1 PPIA PTPN22 STK11IP UCK2 ZNHIT2

Column: NIHMS636733-supplement-1.xlsx-Supplementary_Table_7-Unnamed_959
Caption: We searched publically available databases, published reports, and our unpublished sequencing data (**Supplementary Table 1**)
Genes (5): PAFAH1B2 PPIG PTPN6 STMN1 UMPS

Column: NIHMS636733-supplement-1.xlsx-Supplementary_Table_7-Unnamed_960
Caption: We searched publically available databases, published reports, and our unpublished sequencing data (**Supplementary Table 1**)
Genes (5): PAFAH1B3 PPIL6 PTPN7 STOML3 UNC13B

Column: NIHMS636733-supplement-1.xlsx-Supplementary_Table_7-Unnamed_961
Caption: We searched publically available databases, published reports, and our unpublished sequencing data (**Supplementary Table 1**)
Genes (5): PAICS PPIP5K2 PTPRA STUB1 UNC93B1

Column: NIHMS636733-supplement-1.xlsx-Supplementary_Table_7-Unnamed_962
Caption: We searched publically available databases, published reports, and our unpublished sequencing data (**Supplementary Table 1**)
Genes (5): PAK2 PPM1A PTPRC STX10 UPK3A

Column: NIHMS636733-supplement-1.xlsx-Supplementary_Table_7-Unnamed_963
Caption: We searched publically available databases, published reports, and our unpublished sequencing data (**Supplementary Table 1**)
Genes (5): PARG PPM1D PTX3 STX16 URB1

Column: NIHMS636733-supplement-1.xlsx-Supplementary_Table_7-Unnamed_964
Caption: We searched publically available databases, published reports, and our unpublished sequencing data (**Supplementary Table 1**)
Genes (5): PARN PPP1CC PUM1 STYXL1 USP19

Column: NIHMS636733-supplement-1.xlsx-Supplementary_Table_7-Unnamed_965
Caption: We searched publically available databases, published reports, and our unpublished sequencing data (**Supplementary Table 1**)
Genes (5): PARP1 PPP1R2 PUM2 SUCLG1 USP7

Column: NIHMS636733-supplement-1.xlsx-Supplementary_Table_7-Unnamed_966
Caption: We searched publically available databases, published reports, and our unpublished sequencing data (**Supplementary Table 1**)
Genes (5): PARP2 PPP2R1B PUS1 SUGT1 UTP15

Column: NIHMS636733-supplement-1.xlsx-Supplementary_Table_7-Unnamed_967
Caption: We searched publically available databases, published reports, and our unpublished sequencing data (**Supplementary Table 1**)
Genes (5): PARP3 PPP2R5C PWP1 SUPT16H UTP18

Column: NIHMS636733-supplement-1.xlsx-Supplementary_Table_7-Unnamed_969
Caption: We searched publically available databases, published reports, and our unpublished sequencing data (**Supplementary Table 1**)
Genes (5): PAX2 PPP3CC PYROXD1 SURF6 UTP23

Column: NIHMS636733-supplement-1.xlsx-Supplementary_Table_7-Unnamed_970
Caption: We searched publically available databases, published reports, and our unpublished sequencing data (**Supplementary Table 1**)
Genes (5): PAX3 PPP6R1 QDPR SYK VAMP8

Column: NIHMS636733-supplement-1.xlsx-Supplementary_Table_7-Unnamed_971
Caption: We searched publically available databases, published reports, and our unpublished sequencing data (**Supplementary Table 1**)
Genes (5): PAX4 PPWD1 QPCT SYMPK VARS1

Column: NIHMS636733-supplement-1.xlsx-Supplementary_Table_7-Unnamed_972
Caption: We searched publically available databases, published reports, and our unpublished sequencing data (**Supplementary Table 1**)
Genes (5): PAX5 PRDM2 QTRT1 SYNGR2 VDAC1

Column: NIHMS636733-supplement-1.xlsx-Supplementary_Table_7-Unnamed_973
Caption: We searched publically available databases, published reports, and our unpublished sequencing data (**Supplementary Table 1**)
Genes (5): PAXIP1 PRDX3 RAB11A SYPL1 VKORC1

Column: NIHMS636733-supplement-1.xlsx-Supplementary_Table_7-Unnamed_974
Caption: We searched publically available databases, published reports, and our unpublished sequencing data (**Supplementary Table 1**)
Genes (5): PCBP1 PRKCD RAB31 TAGLN2 VKORC1L1

Column: NIHMS636733-supplement-1.xlsx-Supplementary_Table_7-Unnamed_975
Caption: We searched publically available databases, published reports, and our unpublished sequencing data (**Supplementary Table 1**)
Genes (5): ELOA PCBP4 PRKDC RAB38 WDR3

Column: NIHMS636733-supplement-1.xlsx-Supplementary_Table_7-Unnamed_976
Caption: We searched publically available databases, published reports, and our unpublished sequencing data (**Supplementary Table 1**)
Genes (5): PCCB RAB4A TCF12 THAP12 WDR35

Column: NIHMS636733-supplement-1.xlsx-Supplementary_Table_7-Unnamed_979
Caption: We searched publically available databases, published reports, and our unpublished sequencing data (**Supplementary Table 1**)
Genes (5): PCGF1 PRMT3 RAC2 TESK1 WDR43

Column: NIHMS636733-supplement-1.xlsx-Supplementary_Table_7-Unnamed_980
Caption: We searched publically available databases, published reports, and our unpublished sequencing data (**Supplementary Table 1**)
Genes (5): PCMT1 PROP1 RAD1 TESK2 WDR46

Column: NIHMS636733-supplement-1.xlsx-Supplementary_Table_7-Unnamed_981
Caption: We searched publically available databases, published reports, and our unpublished sequencing data (**Supplementary Table 1**)
Genes (5): PCNA PRPF18 RAD17 SKIC8 TFRC

Column: NIHMS636733-supplement-1.xlsx-Supplementary_Table_7-Unnamed_982
Caption: We searched publically available databases, published reports, and our unpublished sequencing data (**Supplementary Table 1**)
Genes (5): PCYT1A PRPF19 RAD21 TGFB1 WDR74

Column: NIHMS636733-supplement-1.xlsx-Supplementary_Table_7-Unnamed_983
Caption: We searched publically available databases, published reports, and our unpublished sequencing data (**Supplementary Table 1**)
Genes (5): PDAP1 PRPF31 RAD23B TGFB2 WDR75

Column: NIHMS636733-supplement-1.xlsx-Supplementary_Table_7-Unnamed_984
Caption: We searched publically available databases, published reports, and our unpublished sequencing data (**Supplementary Table 1**)
Genes (5): PDCD10 PRPF4 RAD50 TGFB3 WDR77

Column: NIHMS636733-supplement-1.xlsx-Supplementary_Table_7-Unnamed_985
Caption: We searched publically available databases, published reports, and our unpublished sequencing data (**Supplementary Table 1**)
Genes (5): PDCD2 PRPF40A RALA TGIF2 WDR90

Column: NIHMS636733-supplement-1.xlsx-Supplementary_Table_7-Unnamed_986
Caption: We searched publically available databases, published reports, and our unpublished sequencing data (**Supplementary Table 1**)
Genes (5): PDE12 PRP4K RALB THBS4 WT1

Column: NIHMS636733-supplement-1.xlsx-Supplementary_Table_7-Unnamed_987
Caption: We searched publically available databases, published reports, and our unpublished sequencing data (**Supplementary Table 1**)
Genes (5): PDE1C PRPS1 RALBP1 THRAP3 XPO5

Column: NIHMS636733-supplement-1.xlsx-Supplementary_Table_7-Unnamed_988
Caption: We searched publically available databases, published reports, and our unpublished sequencing data (**Supplementary Table 1**)
Genes (5): ATP23 PDE6A PRPSAP2 RANBP1 TIMM10

Column: NIHMS636733-supplement-1.xlsx-Supplementary_Table_7-Unnamed_989
Caption: We searched publically available databases, published reports, and our unpublished sequencing data (**Supplementary Table 1**)
Genes (5): PDHA1 PRRC2C RANBP2 TIMM23B YY1

Column: NIHMS636733-supplement-1.xlsx-Supplementary_Table_7-Unnamed_990
Caption: We searched publically available databases, published reports, and our unpublished sequencing data (**Supplementary Table 1**)
Genes (5): PDHB PRUNE1 RANBP9 TIMM8A ZAR1

Column: NIHMS636733-supplement-1.xlsx-Supplementary_Table_7-Unnamed_991
Caption: We searched publically available databases, published reports, and our unpublished sequencing data (**Supplementary Table 1**)
Genes (5): PDK1 PSD4 RANGAP1 TIMM9 ZBTB24

Column: NIHMS636733-supplement-1.xlsx-Supplementary_Table_7-Unnamed_992
Caption: We searched publically available databases, published reports, and our unpublished sequencing data (**Supplementary Table 1**)
Genes (5): PDS5A PSIP1 RAP1A TK1 ZDHHC11

Column: NIHMS636733-supplement-1.xlsx-Supplementary_Table_7-Unnamed_993
Caption: We searched publically available databases, published reports, and our unpublished sequencing data (**Supplementary Table 1**)
Genes (5): PDS5B PSMA4 RAP1GDS1 TLE3 ZEB2

Column: NIHMS636733-supplement-1.xlsx-Supplementary_Table_7-Unnamed_994
Caption: We searched publically available databases, published reports, and our unpublished sequencing data (**Supplementary Table 1**)
Genes (5): PELP1 PSMA5 RAP2B TLL2 ZFP36L2

Column: NIHMS636733-supplement-1.xlsx-Supplementary_Table_7-Unnamed_995
Caption: We searched publically available databases, published reports, and our unpublished sequencing data (**Supplementary Table 1**)
Genes (5): PES1 PSMB8 RAP2C TMED10 ZMYND19

Column: NIHMS636733-supplement-1.xlsx-Supplementary_Table_7-Unnamed_996
Caption: We searched publically available databases, published reports, and our unpublished sequencing data (**Supplementary Table 1**)
Genes (5): PEX5 PSMC3IP RAPGEF2 TMEM126A ZSCAN31

Column: NIHMS636733-supplement-1.xlsx-Supplementary_Table_7-Unnamed_997
Caption: We searched publically available databases, published reports, and our unpublished sequencing data (**Supplementary Table 1**)
Genes (5): NOAZFP PFAS PSMD3 RASA1 TMEM187

Column: NIHMS636733-supplement-1.xlsx-Supplementary_Table_7-Unnamed_998
Caption: We searched publically available databases, published reports, and our unpublished sequencing data (**Supplementary Table 1**)
Genes (5): PFDN4 PSMD9 RASSF1 RXYLT1 ZNF438

Column: NIHMS636733-supplement-1.xlsx-Supplementary_Table_7-Unnamed_999
Caption: We searched publically available databases, published reports, and our unpublished sequencing data (**Supplementary Table 1**)
Genes (5): PFDN6 PSME1 RBBP4 TNF ZNF486

Column: NIHMS636733-supplement-1.xlsx-Supplementary_Table_7-Unnamed_1000
Caption: We searched publically available databases, published reports, and our unpublished sequencing data (**Supplementary Table 1**)
Genes (5): PFKFB2 PSME2 RBBP7 TNFAIP1 ZNF574

Column: NIHMS636733-supplement-1.xlsx-Supplementary_Table_7-Unnamed_1002
Caption: We searched publically available databases, published reports, and our unpublished sequencing data (**Supplementary Table 1**)
Genes (5): PGAP2 PTMA RBM14 TOMM22 ZNF618

Column: NIHMS636733-supplement-1.xlsx-Supplementary_Table_7-Unnamed_1003
Caption: We searched publically available databases, published reports, and our unpublished sequencing data (**Supplementary Table 1**)
Genes (5): PGK1 PTP4A2 RBM26 TOP1 ZNF641

Column: NIHMS636733-supplement-1.xlsx-Supplementary_Table_7-Unnamed_1004
Caption: We searched publically available databases, published reports, and our unpublished sequencing data (**Supplementary Table 1**)
Genes (5): PHB2 PTPN1 RBM3 TOPBP1 ZNF667

Column: NIHMS636733-supplement-1.xlsx-Supplementary_Table_7-Unnamed_1005
Caption: We searched publically available databases, published reports, and our unpublished sequencing data (**Supplementary Table 1**)
Genes (5): PHF20 PTPN18 RBM39 TP53 ZNF692

Column: NIHMS636733-supplement-1.xlsx-Supplementary_Table_7-Unnamed_1006
Caption: We searched publically available databases, published reports, and our unpublished sequencing data (**Supplementary Table 1**)
Genes (5): PHOX2B PTPN2 RBM5 TPP2 ZNF696

Column: NIHMS636733-supplement-1.xlsx-Supplementary_Table_7-Unnamed_1007
Caption: We searched publically available databases, published reports, and our unpublished sequencing data (**Supplementary Table 1**)
Genes (5): PHTF2 PTPN6 RBM7 TRAK2 ZNF74

Column: NIHMS636733-supplement-1.xlsx-Supplementary_Table_7-Unnamed_1008
Caption: We searched publically available databases, published reports, and our unpublished sequencing data (**Supplementary Table 1**)
Genes (5): PIAS2 PTPN7 RBMS1 TRAP1 ZNF816

Column: NIHMS636733-supplement-1.xlsx-Supplementary_Table_7-Unnamed_1010
Caption: We searched publically available databases, published reports, and our unpublished sequencing data (**Supplementary Table 1**)
Genes (5): PIGB PTTG2 RCC1 TRIB1 ZNHIT2

Column: NIHMS636733-supplement-1.xlsx-Supplementary_Table_7-Unnamed_1011
Caption: We searched publically available databases, published reports, and our unpublished sequencing data (**Supplementary Table 1**)
Genes (5): PIGC PVALB RCL1 TRIM25 ZNRF3

Column: NIHMS636733-supplement-1.xlsx-Supplementary_Table_7-Unnamed_1012
Caption: We searched publically available databases, published reports, and our unpublished sequencing data (**Supplementary Table 1**)
Genes (5): NECTIN1 PIGF RER1 TRIM3 ZSCAN5A
